Paper: PMC7985776
Source: Rummagene, which extracts columns of genes from supplementary tables. Genes are given as human symbols even where the study used another organism, and not in the table's order.

Column: curroncol-28-00090.nxml--Gene
Caption: including ERBB2 and PIK3CA. The molecular characteristics of the detected mutations are given in **Table 2**  Mutational signatures of the patient with primary signet ring cell/histiocytoid carcinoma of the eyelidTPRLRP1BNFE2L2LTFPIK3CATET2WRNCDKN2BTAF1LRALGDSSUFUEP400ERCC5CDH1FANCANLRP1ERBB2RNF213CDH2STK11JAK3AXLTAF1
Genes (23): TAF1L WRN STK11 TPR TET2 SUFU LRP1B ERBB2 AXL LTF PIK3CA JAK3 FANCA NFE2L2 NLRP1 CDH2 TAF1 CDKN2B RALGDS ERCC5 EP400 CDH1 RNF213
